Paper: PMC11833566
Source: Rummagene, which extracts columns of genes from supplementary tables. Genes are given as human symbols even where the study used another organism, and not in the table's order.

Column: jtd-17-01-31.nxml-Table_1-Serum_inflammatory_cytokines
Genes (14): IFNG, CXCL2, CXCL3, IL2, TIMP1, IL10, IL18, ICAM1, VEGFA, IL6, IL13, SELL, IL4, TNF
